Paper: PMC11978774
Source: Rummagene, which extracts columns of genes from supplementary tables. Genes are given as human symbols even where the study used another organism, and not in the table's order.

Column: 41467_2025_58535_MOESM4_ESM.txt--orig_ident; 41467_2025_58535_MOESM18_ESM.xlsx-Figure_1e-orig_ident
Genes (18): RPS25, RPS26, RPS20, RPS24, RPS28, RPS15, RPS23, FAU, RPS21, RPS27, RPS13, RPS18, PSMD1, RPS29, RPS19, RPS17, RPS16, RPS5

Column: 41467_2025_58535_MOESM5_ESM.txt--gene
Genes (2256): PRDM16, DDHD2, PELI2, UBE2V1, HMGN1, FAM110B, CCDC136, CCDC50, DAPK2, TRIM36, AP1G1, CRPPA, TENM1, GTF2IRD1, ARHGEF6, SEL1L3, NDFIP2, CCNI, ADCY3, PNPLA7, SBNO1, FAM78B, TRHDE, HS3ST2, CDH13, ATP10B, CAMK2N1, STX1A, GRK5, ZDHHC9, FREM1, COX7A2L, B3GAT2, DPYSL3, KCNS3, BBS2, DAPK1, SLC7A6, PDZRN3, UCHL1, GNA14, SLC38A6, GRAMD1C, PDZRN4, MTSS2, CCK, PLA2G4C, PGAP1, ABTB2, ZMAT4, CDH9, STK33, ACTR3, CNR1, ADAM11, DNAJC13, DNAJC10, NT5DC1, C1orf159, PDE8B, IGSF9B, CXXC4, LRP4, PTPN5, FGD6, MGLL, TESK2, ASXL2, LDB2, ANKRD24, SMARCA4, TSPAN9, SUSD6, B3GAT1, TRANK1, PCDH11X, MYH9, CACNG7, OLFM3, ZXDC, TMEM14A, DLGAP3, CAPN3, PCED1B, ZNF326, CCP110, RGS20, GDPD1, ASXL3, KCNB2, IL1RAP, TOX2, SORCS3, FGFR2, RYR1, ADCYAP1R1, ARHGEF26, SIN3B, TTC39C, ETV1, ZFP36L1, ADCY8, MYRF, NAA35, TCAF1, SEC14L1, SH3BP5, CNDP1, MARCHF3, SMIM8, KIAA1217, FRMD6, KCNH7, CHD8, DZIP1, MARCHF11, ADHFE1, NPNT, CLMN, TNK2, CORO1C, LPIN1, CCDC57, SRCIN1, ADAMTSL3, EYA2, NEK11, STMN2, RARB, CFLAR, RPS6KL1, SEPTIN11, CLVS1, LRRN3, ZMAT1, ABCG2, CX3CR1, CACNA1I, ACTN4, NLN, CDH19, POU6F2, LRMDA, GIT2, SCARB2, KIAA1549, HRH2, XYLB, ZBTB46, SV2C, A2M, LIN7A, GINS3, ARX, SATB2, GRAMD2B, CIT, GPALPP1, ARHGAP10, TSHZ2, RSPO2, OVCH1, MGAT4A, RHOBTB1, NDUFB8, DISC1, FCHO2, TBC1D12, TOX, ACACB, ECE1, TTC9B, CDC14A, STXBP1, KCNIP1, FAM184A, RASAL1, LRRK2, SANBR, EEIG1, VCL, CRMP1, RASGEF1C, IFNGR2, CA8, LPCAT2, ABCB1, FASTKD1, EVI5L, OXSR1, DOCK11, UBXN2B, EEF1AKMT2, TYRO3, LNPEP, LRRK1, SAT1, RERG, RNF152, LMO4, ADAMTS3, NEK10, CHD3, UST, LYRM4, BCL2, PLEKHH1, RALGPS2, WDR27, MAST1, DENND6A, CLYBL, MAPK8IP3, PLD5, USP13, EPB41L1, CES4A, ZBTB7C, PKNOX1, ARHGAP6, PIGL, TNS3, PSMA1, DENND11, NCS1, KCNH3, ANXA4, HEATR5A, SSTR2, LYN, CMC2, AFF1, ST6GALNAC5, EPHB1, SLC6A17, PCBP3, TTC1, HIBADH, ADAMTS19, EYA4, PDE9A, WDSUB1, CNPY2, SLC24A3, UNC5A, PALD1, DLGAP2, GNG4, ORC3, LIN52, RAD54L2, HHIP, FBXL13, DISP1, RFTN1, ENC1, NPTXR, PPP4R2, LY86, MANBA, PHACTR2, TOP6BL, LHFPL6, GIPC1, TCAIM, CDC5L, TBC1D1, INPP5F, PAMR1, SRPK1, CCDC85A, GOLM1, FLT1, NPL, INPP5D, PACSIN2, CA11, CDHR3, PNPT1, CNTNAP4, YWHAG, SLC12A7, ZC3H8, WWC1, MAPK14, IP6K1, MCF2L, S100PBP, CDYL, SLC25A13, EPB41L4B, HMG20A, SLC17A7, NECAB1, AACS, ELP2, VRK2, CECR2, IKZF1, EPAS1, ACOT7, PATJ, MAP1LC3A, AQR, MCTP1, ORC2, DPF3, MAN1C1, LHFPL3, CACNA1E, SLC1A1, EPHB6, VDAC3, EXOC5, MT-CYB, HECW1, GOLT1B, RPH3A, CEP70, TSPYL2, SRSF7, PRR5L, CASKIN1, GSG1L, KIF3C, XPO6, PLEKHM3, SAMSN1, RAC1, ADGRL2, GALNT7, CSF2RA, RAB6B, SEPTIN4, SRGAP2C, SNX10, LONRF2, KCNJ6, MCHR2, USP22, HIF3A, SMPD3, ILDR2, IREB2, PRR16, MRPS28, DTWD1, TPM3, LPIN2, LHFPL5, NOTCH3, ZC2HC1A, SMIM14, FGF13, EPHB2, RNF180, TENM3, P2RX7, FLI1, SH3PXD2A, NPLOC4, CRB1, ENPP2, CDR2, PLPPR5, RRAS2, IL6ST, SAMTOR, URGCP, BAIAP2, ABCA3, SCG3, GABRA1, PAG1, PKD1, VAV2, EPB41L4A, ZBTB44, LDLRAD3, HNRNPR, ZNF718, ALDH1A1, GLRA3, CDH18, PLCB4, DEAF1, FSTL4, ZNF521, ABCA5, PLLP, GPR176, KCNC2, RASGRF1, ARRB1, DOCK1, SHISA6, OLFM1, ABLIM3, GNAI3, CSNK1G1, DPYSL5, RFLNA, EML5, PEG3, ADD2, TANC1, UBR4, CSRNP2, HK1, TRABD2A, ATP8B2, UTRN, TRIM13, SIMC1, SLC22A15, CDH12, GRM1, PCDH17, ACSBG1, TMSB10, ARHGAP1, PTPRB, AP1B1, STRADB, LAMA2, MFN1, SOX4, ANKFN1, SST, TRIM37, KIF21B, RAB26, DLG5, PLEKHA1, GSE1, ZC3H12C, DNM1, TRPM3, ADCY5, RALGAPB, EXT2, JPH1, ZFR2, SUN1, BCAP29, CNTN3, FOXN2, CMTM8, ASPA, AHCYL1, TMEM87A, TUB, FAM169A, GAS2, OPRD1, LNPK, KCNC1, UGT8, CPNE7, ZNF804A, FAM13A, ZNF133, ADAM17, LHFPL4, SMG7, PCDH15, AP2A2, MAPKBP1, ANKDD1A, CENPP, STK4, STK32A, RFX4, CC2D1A, TMEM184B, ZNG1E, CEP57, SLC6A12, SVOP, HACD3, PIK3R3, STAMBPL1, RAP1GAP2, RHOBTB3, PCMTD2, NTN4, UPP2, PIGC, PHLDB1, TSHZ3, TCF20, PLEKHH2, APOE, RUFY1, MEIKIN, ATAD1, CEP295, PDGFC, NPAS2, MINDY2, PALLD, COG6, GRB2, GPR135, CELF5, C3, ZC3H14, FAM13C, VASH1, ATG2B, CCSAP, TARS3, ZNF586, FAM53B, MECOM, NHSL1, AP1S2, ABCA10, EFCAB6, ZMIZ1, WASF1, GABRB2, TMEM132C, SLC7A14, MAPK4, ABTB3, LMO3, ABCC9, ICE1, TM7SF3, EXTL3, ATP13A2, NXPH2, RAB27B, PSIP1, MAST2, PIK3CA, PACSIN1, SEC31B, MAGI3, ST6GAL1, SCAMP5, MYT1, RFTN2, FANCL, ZFP90, KCNQ2, ZFHX4, TOX3, KCNN2, CHPT1, OXCT1, TFPI, HPCAL1, JAM2, PLEKHA6, CACNG4, PIK3C2B, LINC02798, LUZP1, SLC12A2, GALNT17, SSH1, SLC20A1, MYRFL, CCDC92, SCPEP1, ATF7IP2, LPCAT3, WASF2, SLC7A11, FGFR1, ZNF251, SLC5A11, SLC25A16, CBLB, ARHGAP31, STK10, GLRB, PSMD11, ELAVL2, NRXN2, RBM47, DNAAF4, DGKG, ELAPOR2, KATNAL1, AKAP11, COLGALT2, ACTR10, ZNF33A, ZNF706, BTBD10, PLAAT3, ZBTB4, ZPBP, ATP8A2, KIF1A, MAP2K6, SLC25A48, PDCD7, GABRG3, IL12RB2, DRC8, LANCL1, BMAL2, COL12A1, RASSF4, COL5A3, ABHD12, SCN9A, ARHGEF2, TFEB, PON2, HEPACAM, PDK3, CLSTN2, PARM1, PRTFDC1, PSMD14, PREP, LHPP, ARMC2, ADGRB2, B4GALT6, RIMBP2, ANKRD27, ARHGAP12, REEP3, PRICKLE1, MED23, PITPNA, CACHD1, STXBP3, GPC1, ADAM33, CREG2, ARHGAP44, SNTB1, YIPF4, KCNH1, LRRC28, ATL1, ARK2C, FRMD3, SIPA1L2, CAPZA2, KCNIP3, SPATA7, IDS, SNED1, ZNF385D, RBMS1, ACVR2A, CCDC138, EWSR1, SEMA6A, NELL2, MADD, HERC3, SELENOI, TTC7A, ARHGEF4, HM13, SFXN5, TBC1D9, SYNJ2, TXNDC16, KANSL3, TMEM59L, TRPM2, SUCLA2, USP43, GSN, GNG2, PRPF40B, GABBR1, SOCS7, C1GALT1, SLC36A1, MTUS1, CFAP36, WSCD2, PAK3, FMNL3, MYO5B, SYT9, DGKE, LRP12, CPLX2, CPLX1, SEMA5B, PTPN11, ZNRF2, NSMAF, MYO16, RNF175, SNRK, RUNDC3B, DHX30, GLIS1, CAMK2A, CREBZF, KSR2, SLC35E3, TMEM130, DGKD, TVP23A, DUSP16, BCL11A, COL4A1, RIPK1, ATP6V1C1, CTXND1, KIF26B, RAB31, IPO9, SCN8A, SEM1, JAKMIP3, AKAP7, CAMKK1, PPFIA3, ATG10, PPARGC1A, ADGRA3, GLT1D1, HECTD2, ACAP3, ABCA2, AFAP1L2, PRRX1, SNX32, SLC41A2, TPCN1, ADGRV1, SLC7A8, CNTNAP3B, SLC35A1, BCL11B, ATP1A1, DKK3, ZBTB38, ARMCX5-GPRASP2, TSGA10, MYO1E, MEGF11, ESCO1, KCNAB2, AHR, SPATS2, COL24A1, SMYD2, ACSL4, IGFBP7, ADRA1A, FUBP3, CLU, PKNOX2, NTN1, ARHGAP24, ST7, UBE3D, ADGRL1, LMO7, B3GLCT, ITPK1, ZNF235, NAALAD2, SLC22A10, FHL1, BLNK, TMBIM6, HUNK, PLAGL1, SLC25A33, SHC3, ZNF493, CAMK2G, SPATA13, TRAPPC10, CCNL2, GPBP1L1, RGS10, LMTK3, SNX6, RUBCN, RPL13, ZNF506, HOMER1, VWC2, TANK, USP6NL, NCEH1, NUP42, CD200, UNC5B, DOK6, BCHE, CERS5, RIT2, TBXAS1, CCDC30, CFAP161, SHLD2, VSNL1, TTYH2, PIP5K1C, AZIN2, CNST, MPPED2, SYNRG, LINGO1, STMN1, IARS1, PRKCZ, ECHDC2, MORF4L2, DCBLD2, KHDRBS1, NSG2, SRRM4, TEAD1, CRTAC1, TMEM245, KANK1, GNB5, PRKAG2, PDE3A, TMEM259, UACA, GUCY1A1, N4BP2L1, EPHA7, VSTM2B, ZNF337, ANXA7, TRAF3, MECP2, TGFBR1, ST8SIA4, ADAP2, ASAP2, KLF7, ITIH5, SLC38A1, STX2, TTYH1, CNNM1, CNTN6, SLC19A1, MINK1, GAD2, EPS15L1, CMYA5, RAB15, RAB40B, NDRG3, OPTN, DTD1, LENG8, MINDY3, ME1, LPAR1, KLHDC1, MTAP, ELMOD1, IQGAP1, ATXN3, RSU1, DYNLL1, NMNAT2, GPRIN3, TAFA5, PLD1, TIMP2, NDRG4, PLEKHG1, PDE2A, ENO2, SH3RF1, TUBA1A, LGR4, RASGEF1B, ATP8B1, GLUL, ZNF516, EBF1, AMZ1, NFIC, GNB4, LMF1, SPHKAP, HYDIN, SEMA5A, FOXP2, SLC4A7, TMEM178A, SYBU, NDRG2, WASF3, KIF6, TEX2, GABRA2, COL9A2, KCNK1, PARP8, RIPOR1, BACE1, TSPAN13, KIAA1671, RALGDS, SLC9B2, UQCRC2, LPAR6, PDGFRA, SMAP2, GFPT1, HBS1L, FNDC3B, BICDL1, FBXO34, KIRREL1, TCF7L2, CKB, TMEM63A, PRKAR1B, ATP1A3, ARHGAP20, MOSMO, TRAPPC13, ELFN1, CAPS2, ARK2N, PPP2R2C, LAMP5, ZFP64, ADARB1, STX18, ARHGAP25, HTRA1, MEIS3, CRYL1, METAP1D, SAMD5, SYTL2, SELENOO, ULK4, SMARCA1, MOK, RTF1, SYT17, KNDC1, MARCHF4, ITGA9, STXBP6, PKIG, PDLIM5, TAMM41, SLC27A1, KLHL3, GALNT14, SKIL, MITF, MAP6, ANK1, RPL37A, ESF1, LRFN2, CDRT4, ZNF618, GRM8, UBQLN1, MYO1D, PPP2R5A, COL6A1, AFAP1, MED15, FLNB, COL11A1, DIXDC1, TBC1D14, ACIN1, EVA1C, SLCO1C1, ATCAY, SOX6, STRADA, LNX1, SACS, OGDH, PPP1R13B, TNS1, AP3S1, PTPRT, ALK, DIPK2A, MACO1, PGM2L1, SLC8B1, NR2C1, INPP4B, AHCTF1, BDH1, ABCC4, MAF, CSTF3, SUZ12, SPEF2, MTCL1, POLA1, CLTA, COL15A1, SIRPA, PKP2, CD53, RNF146, DDAH1, CDON, BSN, DOCK5, CHD1, MTMR1, CACNG8, ENTPD1, LRP8, ST8SIA1, ADCY9, HSPH1, GLIS3, SRRM3, ZNF626, SNRPN, HNRNPLL, PCDH10, ADAM28, ZCCHC24, CELF4, CNOT6L, MTCL2, SNX25, JAM3, EPHA4, MCU, REEP5, ZNF536, PARN, ERI3, TPP2, GRAMD1B, ZCCHC14, KLHL23, PHTF1, LRGUK, MAP7D2, GLUD1, CLVS2, SLC6A15, FAM153A, HSPA4L, NWD2, HNRNPM, TTL, PDHX, USP12, YPEL2, ANO3, VPS13A, CHD7, TPK1, BCAN, NISCH, ATP1B3, RETREG1, CARNS1, KLHL1, RGS7BP, PLEC, CEP68, FBLN7, MAMLD1, HMGCS1, KLHL8, MAX, ELP1, OCA2, NRIP3, ANLN, ZNF138, RARS2, YWHAB, CCBE1, AQP4, CSDE1, DOK5, TNPO3, PIK3R5, ANKAR, FNBP1L, WASHC4, CCNL1, INTS10, LIFR, USP49, MAT2A, UBP1, NDST3, SUFU, SLC22A17, ST8SIA3, ARHGEF10, CDYL2, TLL1, NCK2, GRB10, STX7, SMAD3, AOAH, LANCL2, EPM2A, PRR14L, CAP2, RAB11FIP4, VPS36, ACAD11, STAU1, ST3GAL5, OLR1, USP11, GPRC5B, SYT5, GABRA5, GREB1, PXK, MARK2, ITGB8, IFT172, CPQ, SLC39A10, SIDT1, GOLGA7B, BTBD8, SYNPO2, PRKCH, TMTC4, SERPINI1, FAT3, FBXO28, TRPC5, MTOR, ZBED5, CPT1C, SHANK2, MACROH2A1, STIM1, LDAH, RYBP, IGF1, STX12, CD22, KLHL2, ABHD17B, NIM1K, SNTB2, RNF220, TENT4A, HES4, CHIC1, TUSC3, CFAP46, EIF2B3, ABCA8, PTPRO, BMPR1B, ERP44, CEP43, POU2F2, ACSL6, DENND2B, FBXL2, SEPTIN3, KCNMB4, PITPNM2, IRAG2, SYT7, PANK3, SRGAP2B, NXPH1, FZD3, CPNE4, ZNF385B, LRCH1, F3, IQSEC3, SH3GLB1, NUP93, ATP8B4, UNC13C, IQCK, NIPSNAP2, CERS4, CYRIA, RHOJ, FAM107B, RNF24, TTC8, CDK18, HACE1, GLMN, SOCS6, P2RY14, RC3H2, EYS, SCG2, MEIS1, SEC14L5, FOXK1, NETO1, SORCS2, UBE2G1, PAM, AMPH, B3GNT5, ITGAX, CDS2, KPNB1, DACH1, PRKG1, TMEM235, COLQ, YY1AP1, ZBTB16, SESN3, NSRP1, LIPA, EMSY, GLYR1, RORB, GAD1, ABCC1, FAM124A, SV2B, TLE2, AP3B2, ERBB3, DENND2A, PARD3, WNK2, SUB1, LHX6, DIRAS2, SP100, KCNH8, SAMD8, FBXO16, CHFR, SLC25A18, SCRG1, TMEFF1, RASL10A, TMEM38A, SYT16, PKIA, FAXC, PRKAR2B, CYTH3, CCDC3, GPR155, CEP63, YAP1, SYNPR, UNC13B, MPC1, NACC2, ENTREP2, MAN1A1, THRAP3, BBS7, SPARCL1, HOMER2, DCC, CHRM2, PDE7B, NCAN, IGSF21, UQCC1, ATP2C2, MTMR10, TBC1D19, LRRC4B, WIPF2, HLF, EEIG2, PELI1, ATP13A4, SNX4, TRAPPC11, AMMECR1, SULF2, SPTB, LRRN2, SUSD1, SYNGR1, NOL4L, GPR173, CABIN1, KLHL7, FOLH1, SLIT1, EML1, PPIP5K1, TRAK2, RAD9A, TRNAU1AP, B2M, UIMC1, USP40, ICA1, FERMT1, RXFP1, RNASET2, ARL4C, COBLL1, SYN2, PRKCI, SLC16A10, TP53TG5, TMTC1, CSNK1G3, PCSK2, ZNF25, COG1, APBB1, CAMK2B, MDH1, TBC1D15, MEIS2, DGCR2, RAB11FIP3, NRSN1, PGP, APBB1IP, EPB41L5, E2F3, GALNT9, LPCAT4, DOC2A, TRA2B, GABBR2, FERMT2, ACTR3B, UHRF2, HPRT1, MKNK1, DOP1B, PTPRC, SLC15A2, LAMP2, MAPK9, IFT43, HDGFL3, LMTK2, EXD3, ROR2, PTGDS, KCTD1, CAMKK2, ZFYVE28, NFE2L2, GDA, NYAP2, TSPOAP1, NPIPA1, DYNC2LI1, PCNT, ADCY1, GJC1, CKAP5, CORO2B, BNC2, C12orf76, ETFDH, IFI16, CCDC146, RPS6KA6, ZIC1, TAF2, SHROOM3, CNP, LGI1, CUEDC1, SLC35D4, SYK, FAR2, GABRA3, PID1, NEXMIF, FGD4, GPR17, TMED8, SNX27, REEP1, MAP3K3, FOXO1, SHROOM4, ZNF346, FXYD7, ANO10, OTUD7B, ARHGAP42, BLTP3A, KLHL4, ETNPPL, ITGA1, SPON1, BAALC, GREM2, IRAG1, ZNF675, RNF112, ORC4, C4orf50, IL1RAPL2, CNTN2, APCDD1, LTBP1, TMEM131L, GLDN, PURA, RFC3, MGAT5B, ARHGEF28, CST3, PRKCG, ORMDL1, PHF21B, ATG5, MTMR12, KDM4B, RNF213, VPS9D1, AGAP3, AKT2, KIAA0513, GBE1, GPCPD1, CEP126, CXCL14, NETO2, SGSM1, CACNA2D3, LMTK1, PCMT1, PCSK5, LAMB1, DAAM2, MOBP, RYR3, SLC37A3, ID4, PPFIA4, CEMIP, PTPN9, BEND6, CLEC2L, CEP164, SH3BGRL2, RUNX2, CCDC186, PPM1A, ANTXR1, NPTX1, SEC61A2, ZNF875, DGKH, FBXW4, CIAO1, TMEM150C, STK3, STARD13, SMAD1, BACE2, INTU, RNMT, VOPP1, RBFOX3, CCDC6, OLIG1, MICAL2, LARS1, B4GALNT3, WLS, GABRG2, ATXN7, AGO2, TBK1, ADAM12, MIS18BP1, FBXO7, TMEM156, FAM219A, PTAR1, ME3, RGS6, GRIN2D, FGFR3, DRC2, AGL, TMEM120B, NAIP, AGPAT3, ARHGAP15, LRP1, KLHL22, PPARA, MGST3, PDGFRB, EIPR1, HTR1E, CBL, QSER1, ATG4C, SLC16A7, LDB3, ANKRD30BL, NGLY1, SARNP, ZNRF1, TMSB4X, NPHP4, CWF19L2, NIPAL2, RFFL, CABLES1, TRPC3, POLR3A, SH3GL2, ARHGAP17, ERO1B, GALNTL6, FBXO22, AAGAB, ZNF544, RAB40C, ADAMTSL1, EGFR, GOLIM4, NFXL1, CYP46A1, ALG13, MSH2, BRINP2, SV2A, BRWD3, HPSE2, PLXDC1, KIF13B, CAMK4, FYRD1, ATL2, EPRS1, ZFAND6, TMEM65, PAWR, KCNT1, CSAD, CCDC144A, GRIK3, RIN3, MROH7, KRIT1, ACOT11, SEZ6L, ZNF577, OSBPL10, TNFRSF21, TMEM144, TMEM260, SLC35F4, RGS5, RCAN2, ITGA11, DPY19L3, KIFC2, ERICH3, ZFHX3, KCNJ3, IFNGR1, EPS8, ZNF106, AMOTL1, ENTREP1, NPDC1, CACNG3, KCND3, OSBPL3, DENND1B, ANKRD33B, KCNQ5, FA2H, CEMIP2, ESR1, HOOK2, KLHL29, MFHAS1, CALCRL, PRMT8, UBA2, TLE4, COL4A3, PAPSS1, SEZ6L2, TMEM41B, NKAIN3, GALNT18, WWC2, SKAP2, CACNA1B, GGT7, ABLIM2, POMT1, SOX10, BMP2K, CNIH3, ABHD6, ST6GAL2, MTUS2, SEC62, GALK2, ADAMTS17, MOG, UBE2G2, NUAK1, SIAH3, FN1, NSUN6, PCSK7, HABP4, AMER2, PDE4A, PGBD5, ST3GAL1, GRK4, ZNF611, MEGF10, LRRN1, PROX1, PLP1, GPR149, ARSG, BIN1, OPALIN, GRIN3A, YWHAQ, PAK2, RNF150, MROH1, BMPER, ANAPC10, ADAMTS16, ST18, TACC2, NREP, FBXL4, NXPE3, TRIM59, RUSC2, ZNF365, PTPN1, TBC1D4, SLC35F3, MPZL1, FRAS1, STX6, HIVEP1, OGFRL1, COL25A1, MERTK, USP3, USP31, ITPKB, CBFB, TBL1X, KCNB1, SCG5, CRTC1, CERCAM, NFKB1, MB21D2, FMN1, NRG1, HEPN1, RHBDF2, SYP, FSTL5, ARHGAP23, SPART, COL9A1, PLPPR4, PLCG2, PTPRR, REEP2, AKAP8L, PDXK, FRMD4B, GAP43, GPD2, GGA2, KCNT2, LYPD6B, KSR1, UBE2O, EPHA3, NECTIN3, SORCS1, ATP11C, CCND2, NCOA3, YWHAH, GULP1, SLC8A2, FGGY, BCLAF3, SLC26A4, CDC42, SPOP, STUM, SPATS2L, RCN2, RAP1GAP, CUX2, DNAH6, SLCO2B1, CLNS1A, ITGA8, EPB41, ZFP36L2, SLC8A3, PUS7L, KDM5B, ATP11A, MAP3K1, SLC25A27, JPH3, JMY, IFT54, NR2F1, PTPRF, CTNNAL1, CACNG2, ABCA1, LAMA4, APLP2, CSF1R, EML6, MAST3, NELFA, CLSTN3, VSTM2A, ZNF589, CLMP, MTMR2, GABRG1, TMEM67, DPY19L2, DEPTOR, PLXNA4, LRSAM1, STS, HDLBP, RANBP10, PUS7, ANKRD6, CEP112, PPP1R16B, MAML3, MICOS10, BZW2, STK32C, GALNT10, P2RY12, C8orf34, PHF20, BNIP3L, STON2, INKA2, BASP1, LARP4, RASSF8, WDR47, YPEL1, NEURL1, SH3TC2, SLC25A42, NRBP2, CDH22, SERINC1, PRUNE2, WDR19, DDX10, RIMKLB, MYO1F, DHX32, SCARB1, EEPD1, TMEM163, ZNF420, NMNAT3, DPY19L1, RNF157, KIT, WAPL, CPNE8, GTF3C1, SEMA3E, NQO2, SEMA3A, WWP2, RAD18, NTNG1, SLC36A4, CDK6, FIG4, GNAI1, ACSS1, EEF2K, FRRS1L, FILIP1L, SLC13A3, CEP95, DGKZ, CAMSAP1, CATSPER2, CAPRIN2, KIF5A, HS6ST1, AGO1, KCNN3, RPGRIP1L, AASS, TTC13, BHLHE41, GSTA4, OLFM2, FARSB, CLDN11, FKTN, PALM, CLIC4, JPH4, PPP1CB, CAMKV, CTTN, LINGO2, MRPS5, PRPF40A, RILPL1, KHDRBS2, DGLUCY, FAM135B, TSLIG1, SCAMP1, FRMPD4, ACADM, PPME1, PLCE1, RSPH3, MPP7, KIAA0319, CRACD, FXYD6, NMD3, COL21A1, RAB3C, DNAH7, SHANK1, BICC1, DENND3, OTOGL, QRICH1, RUNX1, LIMA1, COL19A1, CDC40, STAT4, SARAF, CDH8, LHFPL2, SSX2IP, STT3B, PDIA6, UPP1, SEZ6, ANO5, SLCO1A2, CLDND1, NPC1, PAPSS2, TOM1L1, ZNF10, ARHGEF10L, CENATAC, SERPINE2, RBM17, TMEM63C, RIC8B, PTCHD4, KATNIP, CDIN1, AJAP1, ARFIP1, AFG2A, TPM1, PHLDB2, CARNMT1, RAPGEFL1, TMX3, GNA12, RANBP3L, SPRED2, NEK7, SH3BGRL, ITPR1, FEZ2, SYNJ1, GPC5, NR2F2, KIAA2012, RPE, TASP1, PACRG, NME5, SVIL, ITGAV, ARHGEF9, ENOSF1, NMT2, KIAA1549L, MAP3K20, ZC3H12B, MOB3B, ARHGAP29, SULT1A1, HCN1, SLC30A10, PSD2, TPD52, CSF3R, PRKAA2, TTC39B, PTK7, ETV5, WDFY4, SIRT2, GLI3, ATP10A, CCM2, RIC3, FYB1, EPHA5, RGMA, NTNG2, SUCLG2, PIP5K1B, SERGEF, PURG, NPY1R, RASGRP1, NSF, COL4A4, CTSB, SAMD3, DNAAF11, MPPED1, XPO7, GRIP1, TRERF1, NOL10, SLIT2, ACTN1, MAP2K1, PCP4, VWC2L, NFATC3, UBE2QL1, EYA3, POM121, ZDHHC11, POLR2F, THEMIS, CCDC82, EIF4E3, RECK, TBCD, KIZ, MLIP, VAV3, SLITRK5, AFF2, RBBP4, ZNF804B, RTN4RL1, HIPK3, CHCHD6, ZCCHC17, RIPOR2, SENP2, NRGN, GRIN1, PISD, ARPP19, VCAN, AGPS, MARK4, TF, CRIM1, AKAP13, RBPMS, ST3GAL6, CNRIP1, CBLN2, CDH4, LCLAT1, PTPN2, CHD5, KCNH5, LRIG2, MYO10, GFPT2, DOCK8, SUSD4, SNCA, UGP2, CARMIL1, CALN1, CNTNAP3, IPCEF1, DLEU7, BCAS1, EPHA6, LRRC8C, SELENOW, AGPAT5, WIPF1, SDK2, B3GALNT2, EFNA5, SMOC2, CRYM, IFT80, TBC1D8, SMOC1, SMC6, L3MBTL1, RHBDL3, ELF1, PLPP3, GRM4, GABRD, LRRC3B, MFSD6, TRIM24, HTR2C, LIMS1, GABRA4, SFXN1, CYFIP1, EFR3B, IQSEC2, CLK4, ME2, RGS12, ADAM19, GPLD1, UBAP1L, CORO6, ITGB1BP1, SKI, AP4S1, UPF2, GRIK1, CTNNB1, ZNRF3, NGEF, HIP1R, ODF2L, PAK5, RTTN, PFKFB3, SLC4A4, NHS, HSPA12A, CPEB1, ABAT, LRIG1, CPED1, RAVER2, TSC1, ST8SIA5, UNC13A, ZYG11B, ACSS3, COLEC12, PRELID2, TMEM181, SLF1, MIPOL1, SYN3, CA10, SSBP3, METTL6, SLIT3, RGS17, ATP1A2, GRIP2, CCDC171, MT-ND4, SSBP4, ZNF821, ECE2, NOS1AP, MGST1, ZNF710, CADPS2, RBM4, VKORC1L1, USP53, CALY, CABP1, TGFBR2, CAND1, GRIK5, BRSK2, GHR, BLTP3B, PARD3B, FARP2, SATB1, PHLPP2, ELAVL4, MCC, PTPRN, NELL1, FIGN, POM121C, PCSK6, GLCE, ABCB9, INPP5A, UBASH3B, FSD1L, DCX, FAXDC2, PLCH1, MTMR4, CTDSPL, TAFA4, CREB5, MYLK, MBTPS1, CPNE5, GFOD1, ULK3, RNPS1, UNC5D, ARMC9, ZNF654, ABCA9, LRRC49, ADGRB1, DTWD2, CEP290, ELAPOR1, CC2D2A, RCOR1, ITPRID2, ASIC2, BACH1, RAB3IP, MMD2, LRRC37B, CDH6, MAGED1, ADIPOR2, CMTM4, SYNGAP1, SCN3B, SEMA4D, COL26A1, FASTKD2, HS3ST5, MAP3K4, PXYLP1, GRIPAP1, PLCXD3, OPRM1, COL4A2, PLAAT1, HS3ST4, FBXO10, TRPC4, SPTBN4, ERGIC1, TXNL4A, GNAL, TOR1AIP2, COQ4, ARHGEF3, SLC12A5, MMP17, L2HGDH, SYNE2, PPP4R4, DOCK2, NRG2, PLXNA2, FAM184B, TRMT9B, USP28, MAK, SLC38A11, HMGCLL1, MIA2, COL4A5, IRAK1BP1, ATP2B4, PTPRZ1, MYO1B, NSMF, SGSM2, SLC25A26, DDX50, DNAH14, ADARB2, BTBD3, C10orf90, ALS2, N4BP1, NUP58, PTMA, FAM81A, RAP1B, TMOD3, UBAP2, CRACDL, HS6ST2, G3BP2, NDUFS4, TCERG1L, MSR1, CTTNBP2NL, KDM1A, MKRN3, SLC25A37, ABHD18, CPNE9
